Paper: PMC4380613
Gene lists read by software from the paper's tables and supplementary files (Rummagene). Names were converted to human gene symbols, whatever the organism studied; row order is not kept.

Column: NIHMS662494-supplement.docx-2-Primer
Caption: size standard and analysed by Peak Scanner software (all from Applied Biosystems). XCI ratio (**Table S1**)
Genes (33): SLC17A8 NKX2-1 ZBTB16 DCX NR4A2 FOXG1 MAP2 SLC17A7 NES CAMK2B B3GAT1 OTX2 CUX1 GAPDH ETV1 ASCL1 PAX6 NCAM1 SATB2 OLIG2 FOXP1 MSX2 DLX1 EOMES MECP2 TH ZIC1 EN1 SLC32A1 BCL11B LHX6 SLC17A6 PCP2
